Paper: PMC5845169
Gene lists read by software from the paper's tables and supplementary files (Rummagene). Names were converted to human gene symbols, whatever the organism studied; row order is not kept.

Column: 13059_2018_1407_MOESM4_ESM.xlsx-C1_Annotation_h-Unnamed_6
Caption: using the 182 genes differentially expressed between the two clusters (Fig. 7e; Additional file **4**)  Table S3. Enrichment analysis of biological pathways using the genes differentially expressed between clusters 1 and 8. (XLSX 404 kb)
Genes (78): HEG1, QPCT, SEMA3C, PLAC8, KLF2, LIMCH1, KRTDAP, MUSTN1, IGFBP6, CA8, SBSN, DPP4, TGFBR2, IGFBP5, TIMP2, UGDH, DMKN, PPP1R14B, SCD, PROCR, UAP1, LAMC2, DACT1, PRSS23, SAMHD1, NTN4, ANXA3, FN1, PCOLCE2, STMN4, PI16, FGF2, ERRFI1, MFAP5, EFEMP1, CD55, GFPT2, THBD, ZYX, ADAMTSL4, CHST1, SMPD3, PTGS2, DBN1, SCARA3, FBN1, AXL, PLA1A, ADAM33, CREB5, HDAC7, ILDR2, BASP1, ITGB7, ALDH1A3, LURAP1L, PAMR1, GAN, TMEM100, DUOXA1, IGFBP4, GAS7, EDN1, CADM3, CCL13, EFHD1, PCSK6, BMP2, COL14A1, EMILIN2, NBL1, PTGS1, SLCO3A1, SFRP2, PLPP3, ACKR3, LRRN4CL, ARL4D

Column: 13059_2018_1407_MOESM4_ESM.xlsx-C8_Annotation_h-Unnamed_6
Genes (98): HPGD, APOE, PLVAP, TMEM119, BGN, FMO2, GASK1B, MMP3, BMPER, COL4A1, SPARC, CD63, RBP1, CCDC80, GPNMB, SELENOP, EGFR, CYP1B1, CYGB, LAMB1, COL1A2, LAMC1, LAMA2, PODN, HSD11B1, TNFAIP6, PDGFRB, ENPP2, SERPINH1, PCOLCE, ENTPD2, COL4A4, CILP, COL5A3, CYP26B1, STEAP4, SPARCL1, CCL11, LUM, HSPG2, SMOC2, GAS1, MME, MGST1, ADH1C, GDF10, NFIA, SPRY1, NREP, LOX, COL3A1, SULT1E1, NRP1, DEPTOR, COL15A1, F3, CPXM1, TXNIP, COL6A1, SGK1, CAV1, MGP, CTSK, CTSH, HMCN2, PLIN2, COL4A2, ANGPTL4, IGFBP7, FOSB, FABP4, GPM6B, COL1A1, GSN, JAM2, COL6A2, ARC, ANXA5, POSTN, JUN, COL5A2, COL5A1, NID2, CST3, COL6A3, SOCS3, MRC2, TGFBI, SVEP1, THY1, IGF1, PPIC, FBLN7, CCN5, LPL, CRISPLD2, CXCL14, MMP2
